Paper: PMC11467793
Gene lists read by software from the paper's tables and supplementary files (Rummagene). Names were converted to human gene symbols, whatever the organism studied; row order is not kept.

Column: MOL2-18-2111-s001.pdf-28-ALDH1A3
Genes (6): ASNS, DDIT3, DNAJC3, PPP1R15A, RPS11, SESN2

Column: MOL2-18-2111-s001.pdf-30-COAD_ribosome_dysfunction
Genes (34): FAU, RPL10A, RPL10L, RPL11, RPL15, RPL17, RPL21, RPL22, RPL22L1, RPL26, RPL28, RPL3, RPL34, RPL36A, RPL36AL, RPL39L, RPL3L, RPL8, RPL9, RPLP0, RPS12, RPS13, RPS19, RPS2, RPS23, RPS25, RPS26, RPS27, RPS27A, RPS27L, RPS29, RPS3A, RPS4Y1, RPS4Y2

Column: MOL2-18-2111-s001.pdf-30-Amino_acid_deprivation
Genes (27): ASNS, ASS1, ATF3, ATF5, CARS1, CBS, CCNG2, CDKN1A, CEBPB, CHAC1, CLEC7A, CTH, CXCL8, DDIT3, DDIT4, FYN, GADD45A, PPP1R15A, PSAT1, RETN, SESN2, SLC38A2, SLC7A11, STC2, TRIB3, VEGFA, WARS1

Column: MOL2-18-2111-s001.pdf-30-COAD_Hypoxia
Genes (6): BCCIP, BNIP3L, GADD45B, INSIG2, MPHOSPH6, TP53

Column: MOL2-18-2111-s001.pdf-30-ATF4
Genes (15): ATF3, DDIT4, EIF2AK4, GFPT1, IARS1, IARS2, MTHFD2, NARS1, NFE2L2, PSAT1, SREBF1, WARS1, WARS2, YARS1, YARS2
